Paper: PMC6662961
Source: Rummagene, which extracts columns of genes from supplementary tables. Genes are given as human symbols even where the study used another organism, and not in the table's order.

Column: fj.201801483RR.nxml--Protein_symbol
Caption: within the mitochondrially enriched proteome (Supplemental Fig. S6B). Significantly altered proteins are identified in **Table 2**  Candidate mitochondrial proteins in MSCs altered following different IR exposures1 GyMMGT1VTI1BFAM3CGALNT2GOLGA7COX6CHMOX2PORCOL5A1TIMM8APPIALAMTOR1PFN1AKR7A2ATL3GANABPLIN3PPICDCTN2NPM1
Genes (20): AKR7A2, ATL3, COL5A1, COX6C, DCTN2, FAM3C, GALNT2, GANAB, GOLGA7, HMOX2, LAMTOR1, MMGT1, NPM1, PFN1, PLIN3, POR, PPIA, PPIC, TIMM8A, VTI1B

Column: fj.201801483RR.sd1.docx-0-Unnamed_0
Caption: trend analyses (linear, polynomial, and logarithmic) across the different radiation doses (Fig. 6A–C and **Supplemental Table S1**)  Click here for additional data file
Genes (20): ALDH9A1, AP2B1, ATP6V1F, CORO1C, COX5B, CSPG4, EIF3A, GNAQ, IMPDH2, MMGT1, NDUFB10, NRP1, PARVA, PDCD6IP, PI4K2A, PVR, SLC16A3, SLC35F6, SLC39A14, UTRN
